Source: Rummagene, which extracts columns of genes from supplementary tables. Genes are given as human symbols even where the study used another organism, and not in the table's order.

Genes (28): BLM, BRCA2, EME1, MRE11, MUS81, NBN, POLD1, POLD2, POLD3, POLD4, RAD50, RAD51, RAD51B, RAD51C, RAD51D, RAD52, RAD54B, RAD54L, RPA1, RPA2, RPA3, RPA4, SEM1, SSBP1, TOP3A, TOP3B, XRCC2, XRCC3
Column: DataSheet4.XLSX-Supplementary_Table_5-KEGG_HOMOLOGOUS_RECOMBINATION
Caption: Click here for additional data file

Paper: PMC9207269
